Gene lists read by software from the paper's tables and supplementary files (Rummagene). Names were converted to human gene symbols, whatever the organism studied; row order is not kept.

Genes (21): ACOD1 DUSP1 EGLN1 EXOC1 FKBP5 HIF1A IDH1 IL10 IL1B IRAK3 LDHA NFE2L2 PDHA1 PDK1 PFKFB3 RELB SDHB SLC2A1 SLC2A3 SOD2 TNF
Column: Table1.xlsx-List_of_Oligos-Table_S1_Oligonucleotides_used_in_qPCR

Genes (170): ACLY ACO1 ACO2 ACSS1 ACSS2 ADH5 ADPGK AKR1A1 ALDH1B1 ALDH2 ALDH3A2 ALDH3B2 ALDH7A1 ALDOA ALDOC ATP5F1A ATP5F1C ATP5F1D ATP5MC1 ATP5MC2 ATP5MC3 ATP5ME ATP5MG ATP5PB ATP5PF ATP5PO ATP6AP1 ATP6V0A1 ATP6V0A2 ATP6V0B ATP6V0D1 ATP6V0D2 ATP6V0E2 ATP6V1A ATP6V1B2 ATP6V1C1 ATP6V1C2 ATP6V1D ATP6V1E2 ATP6V1F ATP6V1G1 ATP6V1G2 ATP6V1G3 ATP6V1H BPGM COX10 COX11 COX15 COX17 COX4I1 COX5A COX5B COX6A1 COX6A2 COX6B1 COX6B2 COX6C COX7A1 COX7A2 COX7A2L COX7C COX8A COXFA4 COXFA4L2 CS CYC1 CYCS DLAT DLD DLST ENO1 ENO2 ENO3 FBP1 FH G6PC3 GALM GCK GPI HK1 HK2 HK3 IDH1 IDH2 IDH3A IDH3B IDH3G LDHA LDHB LDHC LHPP MDH1 MDH2 MINPP1 MT-ATP6 MT-ATP8 MT-CO1 MT-CO2 MT-CO3 MT-CYB MT-ND1 MT-ND2 MT-ND3 MT-ND4 MT-ND4L MT-ND5 MT-ND6 NDUFA1 NDUFA10 NDUFA11 NDUFA13 NDUFA5 NDUFA6 NDUFA7 NDUFA8 NDUFA9 NDUFAB1 NDUFB1 NDUFB10 NDUFB11 NDUFB2 NDUFB4 NDUFB5 NDUFB6 NDUFB7 NDUFB8 NDUFB9 NDUFC1 NDUFC2 NDUFS1 NDUFS2 NDUFS3 NDUFS4 NDUFS5 NDUFS6 NDUFS8 NDUFV1 NDUFV2 OGDH PC PCK2 PDHA1 PDHB PFKL PFKM PFKP PGAM1 PGAM2 PGK1 PGM2 PKLR PKM PPA1 PPA2 SDHA SDHB SDHC SDHD SUCLA2 SUCLG1 SUCLG2 TCIRG1 TPI1 UQCR10 UQCR11 UQCRB UQCRC1 UQCRC2 UQCRFS1 UQCRQ
Column: Table4.xlsx-DE_of_metabolic_genes-Unnamed_1

Genes (20): ACOD1 DUSP1 EGLN1 FKBP5 HIF1A IDH1 IL10 IL1B IRAK3 LDHA NFE2L2 PDHA1 PDK1 PFKFB3 RELB SDHB SLC2A1 SLC2A3 SOD2 TNF
Column: Table5.xlsx-Table_S5-Table_S5_Statistical_significance_of_the_effect_of_different_treatments_on_the_expression_of_selected_genes

Genes (21): ACOD1 DUSP1 EGLN1 FKBP5 HIF1A IDH1 IL10 IL1B IRAK3 LDHA NFE2L2 PDHA1 PDK1 PFKFB3 RELB SDHB SLC2A1 SLC2A3 SOD2 TNF TSC22D3
Column: Table6.xlsx-Table_S6-Table_S6_Pearson_correlation_between_expression_of_selected_candidate_genes_and_metabolic_parameters

Paper: PMC11893826
